Gene lists read by software from the paper's tables and supplementary files (Rummagene). Names were converted to human gene symbols, whatever the organism studied; row order is not kept.

Genes (123): ACSF2 ADA APBA1 ARHGEF6 ARID1B ARID4A ARID5B ATP2B4 ATP5F1A ATP8A1 ATXN2 AUH B3GNT2 BCL11A BCL2 BCL7A C6orf120 CCND3 CDK6 CHAMP1 CHD7 CKAP2 CLTB COG8 CRADD DAP DCAF7 DNMBP DNMT3A DOCK7 DTNBP1 ELF1 ERO1A ESYT2 FES FLI1 FOXP1 GAB1 GALNT2 GAS7 GNAQ GOT2 GRB2 HAUS1 HAUS2 HECTD1 HEXIM1 HMGB1 IPO7 IRF2 JMJD1C KDSR LCLAT1 LIMS1 LRIG1 LRRC57 MAEA MBNL1 MKLN1 MRE11 MRPS27 MYO18A NCOA7 NIN NIP7 NUMA1 OXCT1 PAK1 PALM2AKAP2 PAN3 PBK PCBP1 PHF10 PIK3R1 PODXL POLR1F PPP2R5C PSMB8 PSMB9 PSMC6 PSMD12 PTGR3 PXK RCSD1 REEP3 REPIN1 RNF130 ROCK2 RREB1 RSBN1 RUNX1 SACS SCOC SLC1A4 SPTBN1 SRP14 SSBP2 STYX TAP1 TAP2 TAPT1 TBC1D1 TCF12 TGFBRAP1 TMEM131L TMEM41B TP53BP1 TRAF3IP2 TUBGCP4 UBASH3B UBE2L6 UNC45A UPF3A USP16 USP36 VGLL4 VPS26C VPS36 WAPL ZC3H12C ZNF217 ZNF280D ZNF292
Column: 13046_2021_1835_MOESM8_ESM.xlsx-KMT2A-Unnamed_1
Caption: childhood B- and T-cell leukemia that have been linked to patient phenotype [1, 3, **7**]  Additional file 8

Genes (384): ABCB8 ABCD1 ABCF2 ABHD14B ABR ABRACL ACAP1 ACSL4 ACY1 ADA2 AGAP3 AGPAT3 AHDC1 AIFM1 AK2 AK4 AKAP12 AKR1B1 ALDOA AMOT AMPD2 ANPEP AP1B1 AP3D1 APBB1IP APEH APOBEC3C APOBEC3F APOBEC3G ARHGAP4 ARHGEF1 ASCC2 ATG4B ATP1A3 ATP5F1D ATP6AP1 ATPAF2 BAP1 BCAP31 BCCIP BCL2L13 BCR BID BRCC3 BRD1 BSDC1 C19orf12 C19orf47 C1orf35 CAD CARMIL2 CBFB CDC40 CDC45 CDH2 CDIPT CDK5 CES1 CHD3 CHERP CHPF2 CIC CIRBP CLN6 CLUH CNIH4 CNOT4 COL6A2 COMMD6 COMT COQ8A CORO1A CRELD2 CRK CSNK1E CSNK1G2 CSTF2 CTBP2 CUL1 DDA1 DERL2 DHCR24 DIS3 DLG4 DNAJB6 DNAJC8 DNM2 DNMT3A DOCK11 DOHH DUS3L EDRF1 EIF3I EIF5A ELP2 EMD EML2 EPB41 EPHB4 EPO EPS15L1 ERCC6L ERF ESS2 EWSR1 EZH2 FAM120B FAM50A FARP1 FBXO30 FBXO7 FHL1 FHOD3 FKBP8 FLCN FLNA G6PD GALNT1 GCAT GCLM GDI1 GIMAP1 GIMAP2 GIMAP5 GMEB1 GMPPB GNA11 GNAI2 GOLM1 GPR180 GPS2 GPX4 GRAMD4 GSK3A GSTM5 GTPBP3 GUK1 H1-0 HAUS7 HCFC1 HDAC1 HDLBP HIRA HIRIP3 HPCA HPS4 IBA57 IDH3G IGF2R INO80C INO80E INPP5K IPO5 IRAK1 IRF3 ITGAL IWS1 JAK1 JUND KCTD12 KHDRBS1 KIF1C KIF4A KMT2D LAGE3 LAMP2 LAPTM5 LCK LGALS1 LHPP LRCH4 LRRC41 LRRC8D LSP1 MAP1S MAP2K2 MAP2K4 MAP3K5 MAP4 MAP7D1 MAP7D3 MAPRE2 MARCKSL1 MBD3 MCM3AP MCM5 MECP2 MECR MED12 MICAL3 MICALL1 MIF MIS12 MPP1 MPRIP MPST MRPL37 MRPL40 MST1 MTA3 MTHFD1L MTM1 MVP MYBBP1A MYCBP2 MYH9 MYO1C MYO9B NAA10 NF2 NFIC NFIX NFKBIB NKRF NOSIP NT5DC2 NUB1 NXN OBI1 OVCA2 PAFAH1B1 PALM PARP1 PARP12 PARS2 PATZ1 PAXIP1 PBX1 PDCD11 PDIA4 PDXDC1 PDZD11 PEF1 PES1 PGK1 PGRMC1 PHC2 PHF6 PHKG2 PHRF1 PI4KA PIAS4 PIBF1 PIK3CA PISD PKN1 PLIN2 PLS3 PLXNB2 PMP22 POLD1 POLRMT PPIL2 PPM1F PPP1R13L PPP1R8 PRKAG1 PRKCD PSMD10 PTP4A2 PTPN23 PTPN9 PUM1 RAB33A RAB4A RANBP1 RAVER2 RBM26 RBMX2 RCC1 RENBP REPIN1 RFX1 RHEB RMC1 RNF113A RNF138 RNF31 RPL39 RPP25L RPRD1A RRP9 RUFY3 SARS2 SASH3 SCAF1 SCAP SDF2L1 SERPINF1 SESN2 SETD1A SGTA SH3RF3 SIGIRR SIN3B SIRT2 SLAIN1 SLC25A1 SLC25A20 SLC25A24 SLC25A5 SLC2A5 SLC4A2 SMARCA1 SMARCB1 SMG6 SOD2 SORT1 SPATS2L SRCAP SRR SRSF11 SRSF4 SSBP1 SSBP3 SSR4 SSU72 STAG2 STK26 STX12 STX4 SUCLG2 TAB1 TAB2 TAF1 TAOK2 TARS3 TBC1D10A TBC1D10B TBC1D4 TBC1D8B TBC1D9B TCEAL3 TCEAL4 TCF20 TCF3 THEMIS2 THOC2 TIMM44 TIMM50 TIMM8A TKT TMEM102 TMEM256 TMEM63A TMSB10 TMUB1 TOP3B TPI1 TRAPPC8 TRIM11 TRIP6 TRMT2A TST TTC4 TXLNA TXNRD2 UBA7 UBE2A UBE2G1 UBE2L3 UBE3C UBL4A UCHL3 UPF3B UQCR10 UQCRC1 UQCRH URB2 USP22 USP24 WASF1 WDR81 WTAP XIAP YARS1 YBX2 ZBTB33 ZC3HAV1L ZNF24 ZNF280C ZNF362 ZNF768 ZYX
Column: 13046_2021_1835_MOESM8_ESM.xlsx-KMT2D-Unnamed_1
Caption: childhood B- and T-cell leukemia that have been linked to patient phenotype [1, 3, **7**]  Additional file 8

Genes (108): ABHD6 ACSF2 AGFG1 ALDH16A1 ALDH7A1 ANXA2 ARID1A B2M BCAT1 BCAT2 BCLAF1 CAB39 CARD16 CASP8 CD44 CENPV CLP1 CMPK2 COA7 CPVL CTNND1 CTSB CZIB DDRGK1 DDX50 DDX60 DHODH DPEP1 DRG2 EIF2AK2 EMILIN1 ENO1 ERLIN1 FABP5 FAIM FAM107B FARSA FARSB FKBP5 GBP2 GLUD1 GNPNAT1 GSTO1 H1-0 HMGN2 IRF8 ISOC2 LANCL1 LAP3 LARS1 LAT2 LCP1 LY75 MCMBP MRM1 MRPL12 MRPL13 MYO18A MYO1G NAA25 NAT10 NCKAP1L NDRG1 NOP2 PABPC4 PDCD10 PDCD2L PDE12 PITRM1 PLPBP PPAT PPIL4 PRKAR1A PSMD5 PSMD7 PUS1 PWP2 QTRT1 RAB33B RAD23B RAG1 RCOR1 RPN1 SCAMP1 SHMT1 SMARCB1 SNX1 SP100 SRM SSBP2 STAT1 STK38 TAP1 TAP2 TAPBP TAX1BP3 TBC1D15 TMED8 TMEM263 TMX1 TXNDC5 TXNRD1 UFL1 UTP14A UTP4 VKORC1L1 XPO5 XTBD1
Column: 13046_2021_1835_MOESM2_ESM.xlsx-T-test-ProteinLevel-Unnamed_1
Caption: Our proteomic profiles could distinguish pediatric B-ALL and T-ALL subtypes at the protein (Fig. **1**)  Additional file 2

Genes (53): ACY1 ADD3 ANXA2 ARLN ATP5F1A CAMLG CBLL1 CCT3 CRMP1 DBN1 DIAPH1 ECPAS EIF4EBP1 FKBP11 FKBP5 G3BP1 GALC GPATCH4 H1-0 IDE IRAG2 KYAT1 LAT2 MAPKAPK3 MAPKBP1 MRPS2 MRPS28 MTHFD2 NMD3 NOL6 PDCD11 PDE12 PDIA5 PDK3 PIK3AP1 POLR1G POLRMT PRMT3 PTBP1 PTCD1 PTMA RNF40 RPUSD2 SFXN4 SRP68 TMEM209 TMEM256 TMEM258 TMEM43 TMEM70 UBAP2 VAMP3 VIM
Column: 13046_2021_1835_MOESM2_ESM.xlsx-T-test-N_termini-Unnamed_1
Caption: Our proteomic profiles could distinguish pediatric B-ALL and T-ALL subtypes at the protein (Fig. **1**)  Additional file 2

Genes (1557): AAR2 AARS1 AARS2 ABHD5 ABI3 ACAA1 ACAA2 ACACA ACADVL ACAT1 ACAT2 ACIN1 ACOT13 ACOX3 ACSL1 ACSS1 ACTA1 ACTB ACTBL2 ACTG1 ACTN1 ACTN4 ACTR2 ACTR3 ACY1 ADAM23 ADAR ADD3 ADISSP ADK ADPRS ADRM1 ADSL ADSS2 AGPS AHNAK AHSG AIMP1 AIMP2 AK2 AKR1A1 AKR7A2 ALB ALDH9A1 ALDOA ALKBH4 ALKBH5 ALYREF ANAPC10 ANAPC7 ANKRD17 ANKRD54 ANKS1A ANO6 ANP32A ANP32B ANP32E ANXA1 ANXA2 ANXA3 ANXA4 ANXA6 AP3D1 AP4B1 APEH APEX1 APMAP APRT ARFGAP2 ARFGAP3 ARFIP1 ARHGAP15 ARHGAP19 ARHGAP9 ARHGDIA ARHGDIB ARHGEF1 ARHGEF2 ARID1A ARL6IP5 ARLN ARMC1 ARNT ARPC2 ARPC4 ARPC5 ARPP19 ARPP21 ASL ASPSCR1 ASRGL1 ATG4B ATIC ATP13A1 ATP2A3 ATP5F1A ATP5F1B ATP5F1C ATP5F1D ATP5IF1 ATP5ME ATP5PB ATP5PO ATP6V1B2 ATXN2L AUP1 AURKB BABAM1 BABAM2 BAG2 BAG5 BAK1 BAX BBX BCAS2 BCKDHB BCL6 BID BLOC1S2 BLOC1S5 BOLA2 BOLA3 BPI BPNT1 BRD3 BTF3 BUB3 BUD13 BZW1 BZW2 C1QBP C1orf198 C1orf50 C6orf163 C8orf33 CA2 CABLES2 CAD CALR CAMLG CAMP CANX CAP1 CAP2 CAPG CAPN1 CAPN3 CAPNS1 CAPRIN1 CAPZA1 CAPZA2 CAPZB CARHSP1 CARM1 CARS1 CASP2 CASP6 CASP7 CAT CAVIN2 CBLL1 CCDC12 CCDC9 CCNA2 CCNL2 CCT2 CCT3 CCT6A CD19 CD34 CD38 CD3D CD74 CD99 CDC50A CDC5L CDH4 CDK5RAP2 CDK5RAP3 CDK6 CDKN2AIP CDKN2C CDS2 CDV3 CENPC CENPF CENPP CENPS CENPT CENPW CENPX CEP170 CEP43 CEP57 CEP89 CETN2 CFL1 CHAMP1 CHCHD3 CHCHD5 CHD4 CHERP CHPT1 CHRAC1 CIAO1 CIAO2B CINP CKS1B CLC CLCN3 CLIC1 CLPB CLPTM1 CLTA CMAS CMBL CMC1 CMTM6 CMTM7 CNBP CNN2 CNN3 CNOT9 CNPY4 COA3 COA4 COG1 COG5 COL6A2 COMMD5 COMMD8 COPA COPB1 COPRS COQ7 COQ8A CORO1A COTL1 COX15 COX4I1 COX5A COX5B COX6A1 COX6B1 COX6C CPPED1 CPSF7 CPT2 CRAT CREB1 CREBBP CRISP3 CRKL CRMP1 CRNKL1 CRTC2 CRYZ CS CST7 CSTB CSTF2 CSTF2T CTBP2 CTDP1 CTNNBL1 CTSG CUL3 CUTA CWC15 CWC22 CYB561D2 CYB5B CYBC1 CYC1 CYGB CYRIB CYTH1 DAD1 DAP DAP3 DARS1 DBI DBN1 DCP1B DCPS DCTN2 DCTPP1 DDAH2 DDX17 DDX18 DDX23 DDX24 DDX31 DDX39B DDX3X DDX42 DDX5 DDX50 DDX54 DEFA1 DEFA3 DEK DENND11 DFFA DHCR7 DHX36 DHX9 DIABLO DIAPH1 DIDO1 DKC1 DLAT DLG3 DLST DNAAF5 DNAH2 DNAJA1 DNAJB1 DNAJB6 DNAJC11 DNAJC7 DNLZ DNMBP DNPH1 DNTTIP1 DOCK8 DOT1L DPH1 DPH2 DPP3 DPY30 DPYSL2 DR1 DSTN DUT DYNC1H1 DYNC1I1 DYNC1I2 DYNC2H1 DYNLT3 DYSF E2F4 EARS2 EBF1 EBP ECH1 ECHDC1 ECHS1 ECM1 ECPAS ECSIT ECT2 EDC4 EDF1 EEF1A2 EEF1G EEF2 EFHD2 EGLN1 EHMT1 EIF1 EIF2B4 EIF2B5 EIF3B EIF3D EIF3E EIF3I EIF3J EIF3K EIF3L EIF3M EIF4A1 EIF4A2 EIF4A3 EIF4B EIF4E EIF4EBP1 EIF4EBP2 EIF4G1 EIF4G2 EIF4H ELANE ELAVL1 ELP3 EMC4 EMC6 EMC7 EMG1 ENAH ENG ENGASE ENO1 ENO2 ENSA ENY2 EP300 EPG5 EPS15 ERH ERO1A ESF1 ESYT1 ETF1 ETV6 EWSR1 EXOC4 EXOC6 EXOC8 EXOSC3 EXOSC4 EXOSC5 EXOSC8 EXOSC9 EZR F11R F8A1 FABP5 FADS1 FAM107B FAM50A FARSA FASTKD4 FAU FBL FBP1 FDPS FECH FERMT3 FGA FHL1 FKBP11 FKBP1A FKBP4 FKBP5 FKBP8 FLII FLNA FLNB FMC1 FMR1 FN1 FOXK1 FOXO1 FPGS FTH1 FUBP1 FUBP3 FUS FUT7 FXN FXR1 FYB1 G3BP1 G6PD GALC GAMT GAN GANAB GAPDH GAS2 GATM GCA GCDH GCN1 GDI2 GEMIN7 GET4 GFM1 GGPS1 GIMAP4 GKAP1 GLB1 GLDC GLO1 GMFG GMIP GNAI2 GNAS GNB1 GNB1L GNB5 GNG12 GNG2 GNG7 GNL1 GOLGA3 GOSR1 GOT2 GPATCH4 GPD2 GPHN GPI GPKOW GPN1 GRAMD1A GRIPAP1 GRN GSK3A GSN GSR GSTK1 GTF2A1 GTF2E1 GTF2F1 GTF2I GTF3C5 GUSB GZMA H1-0 H1-10 H1-2 H1-3 H1-4 H1-5 H2AX H2AZ1 H2AZ2 H2BC15 H2BC26 H3-3A H4C1 HACD2 HACD3 HADH HADHA HADHB HBA1 HBB HCFC1 HCLS1 HDAC10 HDAC4 HDDC2 HDGF HDGFL2 HDLBP HEATR1 HEATR6 HEBP2 HECTD3 HECW2 HIF1AN HIGD1A HINT1 HINT2 HIP1R HLA-A HLA-B HLA-DPB1 HLA-DRA HMBOX1 HMG20B HMGA1 HMGB1 HMGB2 HMGCL HMGN2 HMOX2 HNRNPA0 HNRNPA1 HNRNPA2B1 HNRNPA3 HNRNPAB HNRNPC HNRNPD HNRNPF HNRNPH1 HNRNPH2 HNRNPH3 HNRNPK HNRNPL HNRNPM HNRNPR HNRNPU HNRNPUL1 HP HP1BP3 HS1BP3 HSD17B4 HSP90AA1 HSP90AB1 HSP90B1 HSPA4 HSPA5 HSPA8 HSPA9 HSPB1 HSPD1 HSPH1 HTATIP2 HTATSF1 HVCN1 HYCC2 HYOU1 HYPK IARS2 IDE IDH1 IDH2 IDH3G IFT80 IGBP1 IGF2R IK IL16 ILF3 ILK INF2 ING3 INIP INO80C INPP5D INSR INTS10 INTS3 IP6K1 IQGAP1 IRAG2 IRAK4 IRF2BP2 IRS2 ISCA2 IST1 ITGAM ITPRID2 IVD JMJD1C JMJD7 JPT1 JPT2 KARS1 KAT2A KAT8 KBTBD11 KCNAB2 KCTD10 KCTD5 KDM3B KDM5B KDM8 KDR KGD4 KHDC4 KHDRBS1 KHSRP KIF18B KIF1B KIF22 KIF2C KMT2A KMT2B KPNA1 KPNA2 KPNA3 KPNA4 KPNA6 KRR1 KRT1 KRT10 KRT9 KTN1 KYAT1 LAGE3 LAMTOR4 LARP4B LASP1 LAT LAT2 LBH LBR LCP1 LDHA LDLRAP1 LEF1 LEMD3 LGALS1 LGALS3BP LIMD2 LMAN1 LMAN2 LMAN2L LMNA LMNB1 LMNB2 LRBA LRCH4 LRPPRC LRRC47 LRRC59 LRRC8C LRRFIP1 LSM12 LSM3 LSM8 LSP1 LTF LUZP1 LYPLA1 LYPLA2 LYPLAL1 LYSMD2 LZTFL1 LZTR1 MAGED2 MAGOH MAGOHB MAN2B1 MANF MAP1A MAP1B MAP2K4 MAP2K5 MAP2K7 MAP4 MAP7D3 MAPK1 MAPK14 MAPK3 MAPKAPK3 MAPKBP1 MAPRE1 MARS2 MATR3 MAVS MAZ MBD4 MBNL1 MBNL3 MBOAT1 MCM2 MCM3 MCM4 MCM5 MCM6 MCM7 MEA1 MEAF6 MECR MED11 MED15 MED30 MED31 MED9 MEF2C MEFV MESD METAP2 METTL14 METTL26 METTL2A MFAP1 MGMT MICOS10 MIDEAS MIEN1 MIF MKLN1 MLLT1 MLYCD MME MNDA MOB4 MOGS MPDU1 MPHOSPH8 MPO MPP1 MPRIP MRPL15 MRPL18 MRPL4 MRPL46 MRPL49 MRPS18A MRPS2 MRPS27 MRPS28 MRPS30 MRPS33 MRPS35 MSH2 MSL2 MSN MSRA MTCL2 MTDH MTERF4 MTHFD1 MTHFD2 MTHFS MTM1 MTMR1 MUC3A MVB12A MVP MYADM MYCBP MYDGF MYEF2 MYG1 MYH9 MYL12B MYL6 MYO5A MYO5C MYO9B MZB1 NAA38 NACA NACC1 NAGK NANS NAP1L1 NAP1L4 NAPA NASP NCAPH NCF4 NDUFA13 NDUFAB1 NDUFAF1 NDUFAF2 NDUFAF3 NDUFAF7 NDUFB2 NDUFB4 NDUFB6 NDUFB8 NDUFB9 NDUFS2 NDUFS3 NDUFS7 NDUFS8 NDUFV1 NDUFV2 NECAP2 NEMP2 NFKB1 NHERF1 NHP2 NIN NIP7 NIPA1 NIPSNAP1 NMD3 NOL6 NOL9 NONO NOP10 NOP56 NPM1 NPM3 NPR3 NPY NR2C2AP NR3C1 NRBF2 NSDHL NSFL1C NUBP1 NUBP2 NUCKS1 NUCLEOLIN NUDC NUDCD1 NUDT16L1 NUDT19 NUDT3 NUMA1 NUP133 NUP153 NUP160 NUP188 NUP205 NUP210 NUP214 NXF1 OARD1 OAS3 OAT OGA OGFOD1 OGT OLA1 OLFM4 ORMDL3 OSBPL8 OSBPL9 OSTF1 OTUB1 OTUD4 OXSR1 P4HB PA2G4 PABIR2 PABPC1 PABPN1 PAFAH1B2 PAFAH1B3 PAK1 PAK2 PALM PARP1 PAX5 PAXIP1 PAXX PBXIP1 PC PCBP1 PCF11 PCIF1 PCLAF PCMT1 PCNA PCNP PCYT1A PDCD11 PDCD5 PDCL3 PDE12 PDHA1 PDIA3 PDIA4 PDIA5 PDIA6 PDK1 PDK3 PDLIM1 PEBP1 PELP1 PEX14 PEX19 PFAS PFKFB2 PFKL PFKP PFN1 PGD PGK1 PGM1 PGM2 PGP PHB2 PHF5A PHF6 PHGDH PHLPP1 PHYKPL PIGS PIK3AP1 PIK3R1 PIKFYVE PITPNA PITPNB PKM PKN1 PLCG2 PLEKHF1 PLIN2 PLIN3 PLK1 PLPBP PLRG1 PMF1 PML PMPCB PNKD PNO1 POGLUT3 POLD2 POLE3 POLE4 POLR1C POLR1D POLR1G POLR2A POLR2E POLR2I POLR3F POLRMT POTEF PPA1 PPA2 PPCS PPIA PPIB PPID PPIF PPIH PPM1G PPME1 PPP1CA PPP1CB PPP1CC PPP1R11 PPP1R12C PPP1R13L PPP1R14B PPP1R14C PPP1R18 PPP1R9B PPP2R1A PPP2R5E PPP3CA PPP4C PPP4R2 PPP6C PPP6R3 PPTC7 PPWD1 PREP PREPL PRG2 PRKAA1 PRKAR1A PRKCA PRKCB PRKCSH PRKDC PRKX PRMT3 PRMT5 PRP4K PRPF39 PRPF6 PRPF8 PRRC1 PRRC2A PRRC2C PRTN3 PSMA3 PSMB10 PSMB4 PSMB6 PSMB9 PSMC5 PSMD11 PSMD3 PSMD4 PSME2 PSME3IP1 PSPH PTAR1 PTBP1 PTCD1 PTGES3 PTGR3 PTK7 PTMA PTP4A2 PTPMT1 PTPN1 PTPN14 PTPN18 PTPN2 PTPRCAP PTTG1 PUM2 PUS7 PYGB PYGL QDPR QTRT1 RAB12 RAB21 RAB32 RAB3D RAB6A RABEP1 RABEP2 RABIF RAC2 RACGAP1 RACK1 RAD23B RALY RAN RANBP1 RASA2 RAVER1 RAVER2 RBBP4 RBBP7 RBM14 RBM22 RBM3 RBM33 RBM34 RBM39 RBM4 RBM42 RBM45 RBM7 RBM8A RBMX RBX1 RC3H2 RCAN1 RCN2 RCSD1 REL RER1 RESP18 RETN RETREG3 REV3L REXO2 RFC1 RFC5 RFT1 RFX5 RGN RGS20 RHOG RIMOC1 RING1 RIOX1 RIPOR2 RMI2 RMND5A RNASE3 RNASEH2A RNASEH2B RNASEH2C RNF115 RNF121 RNF126 RNF40 RNF5 RNH1 RNPEP RO60 ROCK2 ROGDI RPA2 RPA3 RPAP2 RPIA RPL10A RPL11 RPL12 RPL13 RPL13A RPL15 RPL17 RPL18 RPL18A RPL19 RPL22 RPL24 RPL28 RPL29 RPL30 RPL31 RPL32 RPL35A RPL37 RPL39 RPL4 RPL5 RPL7 RPL9 RPN1 RPN2 RPRD2 RPS10 RPS11 RPS14 RPS15 RPS18 RPS19 RPS2 RPS20 RPS21 RPS24 RPS29 RPS3 RPS3A RPS6 RPS7 RPS8 RPSA RPUSD2 RRM1 RRP1B RRP9 RSL1D1 RTCA RTF2 RTN4 RUNX1 RUSF1 RUVBL1 RUVBL2 RWDD4 RYR2 S100A11 S100A9 SAE1 SAFB SAMHD1 SAP30 SART1 SART3 SASH3 SCAF11 SCAI SCAMP3 SCFD1 SCLY SCML2 SDHB SDHC SDHD SEC22B SEC23A SEC23B SEC24B SEC31A SEL1L SELENOK SELENOT SENP3 SEPHS2 SERBP1 SERPINB1 SERPINB9 SERPINH1 SF1 SF3A2 SF3A3 SF3B1 SF3B4 SF3B6 SFPQ SFXN1 SFXN2 SFXN4 SH2D1A SH3BGRL3 SH3KBP1 SHC1 SHCBP1 SHKBP1 SHMT2 SHROOM3 SIN3B SIPA1 SIRAL2 SIRT1 SKAP1 SLAIN2 SLC1A4 SLC25A11 SLC25A12 SLC25A13 SLC25A24 SLC25A3 SLC25A5 SLC25A6 SLC2A5 SLC35A2 SLC35B1 SLC35E1 SLC38A2 SLC3A2 SLC7A5 SLCO3A1 SLTM SMAD2 SMARCA4 SMARCC1 SMARCE1 SMC3 SMCHD1 SMG9 SMIM1 SMIM24 SMN1 SMU1 SMYD2 SNAP23 SNAPIN SND1 SNRNP200 SNRNP40 SNRNP70 SNRPB SNRPD2 SNTB1 SNW1 SNX1 SNX12 SNX17 SNX2 SNX27 SNX3 SNX30 SNX5 SNX6 SOAT1 SON SORBS3 SORD SOX11 SP100 SP140L SP3 SPAG9 SPART SPCS2 SPCS3 SPN SPTAN1 SPTBN2 SQOR SREK1IP1 SRM SRP14 SRP68 SRP72 SRPK1 SRRM2 SRSF1 SRSF11 SRSF2 SRSF3 SRSF6 SRSF9 SS18 SSBP1 SSBP2 SSBP3 SSRP1 ST7 STAMBP STAT3 STAT5A STK38 STMN1 STOM STRN3 STT3A STX7 SUB1 SUCLA2 SUGT1 SUN2 SUPT16H SUPT4H1 SYF2 SYMPK SYNGR1 SYNPO SZRD1 TAF8 TAF9B TAGLN2 TAPT1 TARS1 TARS3 TAX1BP3 TBC1D1 TBC1D10B TBC1D5 TBCC TBCE TBL1XR1 TBL3 TCEA1 TCL1A TCN1 TCP1 TDP2 TECR TERF1 TERF2 TERF2IP TFAM TFIP11 TFRC THOC3 THOC7 THRAP3 THUMPD1 TIA1 TIMM8B TIMMDC1 TIPRL TJAP1 TK1 TKT TLN1 TMED10 TMED8 TMED9 TMEM126B TMEM209 TMEM214 TMEM245 TMEM254 TMEM256 TMEM258 TMEM259 TMEM263 TMEM41B TMEM43 TMEM70 TMOD3 TMPO TMSB10 TMSB4X TMX4 TNPO1 TOLLIP TOMM22 TOMM34 TOMM40 TOMM70 TOP1 TOP2B TOR1AIP1 TP53I11 TP53INP1 TPD52L2 TPM3 TPM4 TPP1 TPR TRA2A TRA2B TRABD TRHDE TRIAP1 TRIM24 TRIM28 TRIM32 TRIM33 TRIP12 TRMT13 TRMT6 TRPC4AP TSEN34 TSEN54 TSFM TSNAX TSPYL1 TSSK1B TSTD1 TUBA4A TUBB TUFM TUT1 TUT7 TWF2 TXN2 TXNL1 TXNRD3 U2AF2 U2SURP UBA1 UBA3 UBAP2 UBASH3B UBE2I UBE2K UBE2L3 UBE2S UBE2V1 UBE2V2 UBE4B UBFD1 UBL5 UBQLN2 UBQLN4 UBR2 UBR7 UBTF UBXN1 UBXN6 UFC1 UFL1 UGP2 UHRF1 UNC119B UNC45A UPF1 UQCRB UQCRC1 UQCRQ URI1 USP15 USP5 VAMP2 VAMP3 VAMP8 VAPA VARS1 VARS2 VASP VAT1 VBP1 VCL VCP VDAC1 VDAC2 VIM VMA21 VPS33A VPS51 VPS52 VRK1 WAS WASHC4 WDR1 WDR37 WDR5 WDR77 WDR82 WDTC1 WFS1 WRNIP1 WTAP XPA XPO1 XPOT XRCC5 XRCC6 YARS1 YARS2 YBX1 YBX3 YIF1B YIPF3 YIPF6 YTHDF2 YWHAB YWHAE YWHAG YWHAH YWHAQ YWHAZ ZC3H14 ZC3H15 ZC3HAV1 ZCCHC3 ZMYM2 ZNF326 ZNF346 ZNF512 ZNF574 ZNF598 ZNF618 ZNF638 ZNF668 ZNF689 ZNHIT6
Column: 13046_2021_1835_MOESM2_ESM.xlsx-ScatterPlot-N_termini-Gene_name
Caption: Our proteomic profiles could distinguish pediatric B-ALL and T-ALL subtypes at the protein (Fig. **1**)  Additional file 2

Genes (8): ABI1 AKAP12 EIF3A FLI1 HNRNPUL2 NUP98 PDCD4 UBE2J1
Column: 13046_2021_1835_MOESM2_ESM.xlsx-T-test_Phosphosite-Unnamed_1
Caption: Our proteomic profiles could distinguish pediatric B-ALL and T-ALL subtypes at the protein (Fig. **1**)  Additional file 2

Genes (112): ACTBL2 ACTR2 AKR1A1 ALYREF ANP32A ANP32B APEH ARHGDIB ARHGEF1 ATP5F1B CORO1A CPSF7 CS DDX17 DDX3X DEFA1 DHX9 EEF1A2 EEF2 EIF4A2 ENO1 EWSR1 FLNA FUS GANAB GAPDH H1-10 H1-3 H3-3A H4C1 HADH HCLS1 HDGFL2 HMGN2 HNRNPA0 HNRNPA1 HNRNPA2B1 HNRNPA3 HNRNPC HNRNPH1 HNRNPH3 HNRNPK HNRNPL HNRNPM HNRNPR HNRNPU HSP90AA1 HSP90AB1 HSPA8 HSPD1 IDH2 LCP1 LDHA LMNB1 MAPRE1 MATR3 MCM5 MCM6 MNDA MSN MYH9 NONO NOP56 NUCLEOLIN NUMA1 PARP1 PCBP1 PDIA3 PDIA6 PFN1 PGD PKM PPIA PPIB PRKDC PTBP1 PTMA RAN RBMX RPL13 RPL19 RPL24 RPL28 RPL35A RPL4 RPL7 RPS14 RPS18 RPS19 RPS3A RPS6 RPS8 RSL1D1 SAMHD1 SART1 SMC3 SNRNP70 SPTAN1 SRSF1 TMPO TOMM70 TRA2B TUBB TWF2 UHRF1 UQCRC1 VAPA VIM XPO1 XRCC6 YBX1 YWHAZ
Column: 13046_2021_1835_MOESM11_ESM.xlsx-Patient-Weblogo_Input-Gene_names
Caption: termini were dysregulated (189 upregulated, and 9 downregulated) between patients and PDXs (Supplementary Table S**10**)  Additional file 11

Genes (9): ATXN2L CAPRIN1 CORO1A CREB1 LMNA OSBPL8 PCLAF RBMX UBXN1
Column: 13046_2021_1835_MOESM11_ESM.xlsx-PDX-Weblogo_Input-Gene_names
Caption: termini were dysregulated (189 upregulated, and 9 downregulated) between patients and PDXs (Supplementary Table S**10**)  Additional file 11

Genes (119): ACTBL2 ACTR2 AKR1A1 ALYREF ANP32A ANP32B APEH ARHGDIB ARHGEF1 ATP5F1B ATXN2L CAPRIN1 CORO1A CPSF7 CREB1 CS DDX17 DDX3X DEFA1 DHX9 EEF1A2 EEF2 EIF4A2 ENO1 EWSR1 FLNA FUS GANAB GAPDH H1-10 H1-3 H3-3A H4C1 HADH HCLS1 HDGFL2 HMGN2 HNRNPA0 HNRNPA1 HNRNPA2B1 HNRNPA3 HNRNPC HNRNPH1 HNRNPH3 HNRNPK HNRNPL HNRNPM HNRNPR HNRNPU HSP90AA1 HSP90AB1 HSPA8 HSPD1 IDH2 LCP1 LDHA LMNA LMNB1 MAPRE1 MATR3 MCM5 MCM6 MNDA MSN MYH9 NONO NOP56 NUCLEOLIN NUMA1 OSBPL8 PARP1 PCBP1 PCLAF PDIA3 PDIA6 PFN1 PGD PKM PPIA PPIB PRKDC PTBP1 PTMA RAN RBMX RPL13 RPL19 RPL24 RPL28 RPL35A RPL4 RPL7 RPS14 RPS18 RPS19 RPS3A RPS6 RPS8 RSL1D1 SAMHD1 SART1 SMC3 SNRNP70 SPTAN1 SRSF1 TMPO TOMM70 TRA2B TUBB TWF2 UBXN1 UHRF1 UQCRC1 VAPA VIM XPO1 XRCC6 YBX1 YWHAZ
Column: 13046_2021_1835_MOESM11_ESM.xlsx-Protease-NetworkInput-Unnamed_0
Caption: termini were dysregulated (189 upregulated, and 9 downregulated) between patients and PDXs (Supplementary Table S**10**)  Additional file 11

Genes (125): ACTBL2 ACTR2 ADAR AKR1A1 ALYREF ANP32A ANP32B ANXA4 APEH ARHGDIB ARHGEF1 ATP5F1B CD74 CDS2 CORO1A CPSF7 CS DDX17 DDX3X DEFA1 DHX9 DKC1 EEF1A2 EEF2 EIF4A2 ENO1 EWSR1 FLNA GANAB GAPDH H1-10 H1-3 H3-3A H4C1 HADH HCLS1 HDGFL2 HMGN2 HNRNPA0 HNRNPA1 HNRNPA2B1 HNRNPA3 HNRNPC HNRNPH1 HNRNPH3 HNRNPK HNRNPL HNRNPM HNRNPR HNRNPU HSP90AA1 HSP90AB1 HSPA5 HSPA8 HSPA9 HSPD1 IDH2 LCP1 LMNB1 MATR3 MCM5 MCM6 MNDA MSH2 MSN MYH9 NANS NONO NOP56 NUCKS1 NUCLEOLIN NUMA1 PARP1 PCBP1 PDIA3 PDIA6 PGD PKM PPIA PPIB PRKDC PTBP1 PTMA RAN RBBP7 RBMX RPL13 RPL18 RPL19 RPL24 RPL28 RPL35A RPL4 RPL7 RPS14 RPS18 RPS19 RPS3A RPS6 RPS8 RSL1D1 SAMHD1 SLC25A5 SMC3 SPTAN1 SQOR SRSF1 THRAP3 TLN1 TMPO TRA2B TUBB TWF2 UHRF1 UQCRC1 VAPA VCL VIM XPO1 XRCC5 XRCC6 YBX1 YBX3 YWHAZ ZNF512
Column: 13046_2021_1835_MOESM10_ESM.xlsx-Patient-Weblogo_Input-Gene_names
Caption: Comparing patients and PDX of B-cell origin (Supplementary Table S**9**)  Additional file 10

Genes (12): ATXN2L CAPRIN1 CORO1A CREB1 KIF22 LMNA OSBPL8 PCLAF PTPRCAP RBMX STMN1 UBXN1
Column: 13046_2021_1835_MOESM10_ESM.xlsx-PDX-Weblogo_Input-Gene_names
Caption: Comparing patients and PDX of B-cell origin (Supplementary Table S**9**)  Additional file 10

Genes (219): ABCB7 ABCD1 ACOT9 ACSL4 ADGRG4 AFF2 AIFM1 AKAP17A AMOT AP1S2 APOO APOOL ARAF ARHGAP4 ARHGEF6 ARMCX3 ASB9 ASMTL ATP6AP1 ATP6AP2 ATRX BCAP31 BCOR BRCC3 BTK CASK CCDC22 CD99 CD99L2 CETN2 CSTF2 CTPS2 CUL4B CXorf38 CYBB DDX3X DDX53 DIAPH2 DKC1 DLG3 DMD DOCK11 DUSP9 DYNLT3 EBP EIF1AX EIF2S3 ELK1 EMD ERCC6L F8A1 FAM120C FAM50A FHL1 FLNA FMR1 FUNDC1 FUNDC2 G6PD GDI1 GK GLA GNL3L GPKOW GRIPAP1 GSPT2 GTPBP6 HAUS7 HCCS HCFC1 HDAC6 HMGB3 HMGN5 HNRNPH2 HPRT1 HSD17B10 HTATSF1 HUWE1 IDH3G IGBP1 IKBKG IRAK1 ITM2A JADE3 KDM5C KDM6A KIF4A LAGE3 LAMP2 LAS1L MAGED1 MAGED2 MAGT1 MAP3K15 MAP7D3 MCTS1 MECP2 MED12 MED14 MID1IP1 MMGT1 MORF4L2 MOSPD2 MPP1 MSN MTM1 MTMR1 NAA10 NDUFB11 NKAP NKRF NONO NSDHL NUDT11 OFD1 OGT P2RY8 PBDC1 PDHA1 PDK3 PDZD11 PGK1 PGRMC1 PHF6 PHF8 PHKA2 PIN4 PIR PLS3 POLA1 PQBP1 PRAF2 PRDX4 PRKX PRPS1 PRPS2 PSMD10 PUDP RAB33A RAB9A RBBP7 RBM10 RBM3 RBMX RBMX2 RENBP RGN RLIM RNF113A RP2 RPL10 RPL36A RPL39 RPS4X RPS6KA3 RRAGB RTL9 SASH3 SCML2 SEPTIN6 SERPINA7 SH2D1A SH3BGRL SH3KBP1 SHROOM2 SLC25A5 SLC25A6 SLC38A5 SLC7A3 SLC9A6 SLC9A7 SMARCA1 SMC1A SMS SNX12 SSR4 STAG2 STK26 STS SYAP1 TAF1 TAF9B TBC1D8B TCEAL3 TCEAL4 TCEAL5 THOC2 TIMM17B TIMM8A TIMP1 TMLHE TMSB4X TSPAN7 TXLNG UBA1 UBE2A UBL4A UBQLN2 UPF3B UPRT USP11 USP9X UTP14A UXT VAMP7 VBP1 VMA21 WAS WDR13 WDR44 WWC3 XIAP YIPF6 ZBED1 ZBTB33 ZMYM3 ZNF185 ZNF280C ZRSR2
Column: 13046_2021_1835_MOESM6_ESM.xlsx-Figure_3A_Source_Data-Unnamed_4
Caption: gene location and visualized. Multiple patients with distinct protein patterns for chromosome X (Fig. **5**)  Additional file 6

Paper: PMC7958471 (part 2 of 2)
